Gene lists read by software from the paper's tables and supplementary files (Rummagene). Names were converted to human gene symbols, whatever the organism studied; row order is not kept.

Genes (20): ABCA1 ABCA3 ABCA4 ABCA7 ABCB1 ABCB10 ABCB11 ABCB4 ABCB6 ABCB7 ABCB8 ABCC2 ABCC3 ABCC4 ABCC8 ABCD1 ABCD4 ABCG1 CFTR TAP2
Column: pharmaceuticals-17-01602.nxml-Table_1-Transporter

Paper: PMC11676857
